Paper: PMC3569639
Source: Rummagene, which extracts columns of genes from supplementary tables. Genes are given as human symbols even where the study used another organism, and not in the table's order.

Column: emmm0005-0221-SD2.pdf-19-Unnamed_4
Caption: by Coilin (Fig 1C, arrows); and paraspeckles, which are marked by p54nrb (Supporting Information **Fig S1A**)
Genes (8): PRPF3, PABPN1, PABPC4, DHX9, DDX1, KIF11, NCBP1, NUFIP2

Column: emmm0005-0221-SD2.pdf-24-Gene_Symble
Caption: by Coilin (Fig 1C, arrows); and paraspeckles, which are marked by p54nrb (Supporting Information **Fig S1A**)
Genes (14): NUFIP2, IGF2BP1, PRPF3, RPS2, PABPN1, KHDRBS1, RPL21, RPL23A, KIF11, PABPC4, G3BP1, NCBP1, HSPA1A, DDX1
